Paper: PMC8230456
Source: Rummagene, which extracts columns of genes from supplementary tables. Genes are given as human symbols even where the study used another organism, and not in the table's order.

Column: ijms-22-06264.nxml--Epigenetic_Regulation
Caption: review describes recent findings deciphering the alteration of epigenetic regulation by NO in cancer (**Table 1**)  Crosstalk between NO and DNA methyltransferases, histone deacetylases, histone methyltransferases and histone demethylases. The table indicates the names of the enzyme involved and its substrate. It summarizes the connections between epigenetic regulators and NO and the impact in cancerDNA methylationDNMT not specifiedHistone deacetylationHDAC2CBPSIRT1Histone methylationSETDB2SUV39H2SUV30H1MLLSET-1AEZH2Histone demethylationKDM3BKDM4AKDM4BKDM4CKDM4DKDM1KDM7AKDMAKDMBKDM2A
Genes (14): KDM4D, KMT2A, KDM4A, SETDB2, KDM4C, KDM3B, EZH2, KDM1A, KDM4B, KDM7A, SUV39H2, HDAC2, SIRT1, KDM2A
